Gene lists read by software from the paper's tables and supplementary files (Rummagene). Names were converted to human gene symbols, whatever the organism studied; row order is not kept.

Genes (21): FMR1 FTO HNRNPA2B1 HNRNPC IGFBP1 IGFBP2 IGFBP3 LRPPRC METTL14 METTL16 METTL3 RBM15 RBM15B RBMX VIRMA WTAP YTHDC1 YTHDC2 YTHDF2 YTHDF3 ZC3H13
Column: 12967_2022_3713_MOESM16_ESM.xlsx-m6A-m6A-related_genes
Caption: threshold was set to 0.001 and |R| threshold was set to 0.4 (Additional file **16**)  Additional file 16: Table S5. The correlations between non-m6A or m6A regulators and related-lncRNAs

Genes (9): CHI3L2 COL5A2 EZH2 MYC REST SERPINE1 SOCS3 SOX10 SUZ12
Column: 12967_2022_3713_MOESM14_ESM.xlsx-Sheet1-Gene
Caption: was synthesized into cDNA with Hifair® III 1st Strand cDNA Synthesis SuperMix (Yeasen Biotechnology, #11**14**)  Additional file 14: Table S3. Primer sequences used for qRT-PCR

Genes (31): ALKBH1 ALKBH3 ALYREF DKC1 DNMT1 DNMT3A DNMT3B FTO NOP2 NSUN2 NSUN3 NSUN4 NSUN5 NSUN6 NSUN7 PUS1 PUS3 PUS7 RPUSD2 TET2 TRDMT1 TRMT6 TRMT61A TRMT61B TRUB1 TRUB2 YBX1 YTHDC1 YTHDF1 YTHDF2 YTHDF3
Column: 12967_2022_3713_MOESM15_ESM.xlsx-Regulators-Unnamed_1
Caption: investigated. The regulators involved in Ψ, m5C, and m1A modification are listed in Additional file**15**  Additional file 15: Table S4. Identified regulators in Ψ, m5C and m1A

Genes (1006): ABCC3 ABI3BP ACAN ACE ACP5 ACSM5 ACTG2 ACTN1 ADAM12 ADAM29 ADAMDEC1 ADAMTS14 ADAMTS18 ADAMTS20 ADAMTS3 ADARB2 ADCYAP1 ADGRE1 ADGRE5 ADGRG7 ADH1B ADHFE1 ADM ADORA1 AEBP1 AEN AFF2 AFP AGR3 AHNAK AJAP1 AK7 AKR1C1 ALDH1A3 ALDH3A1 ALPK2 AMER2 AMH AMY2B ANGPT2 ANGPT4 ANKEF1 ANXA1 ANXA2 ANXA8L1 AOX1 APCDD1L APOBEC3D AQP5 AQP9 ARL14EPL ARL4C ARL9 ARSD ARSF ARSJ ASB5 ASF1B ASIC4 ASPM ASPN ASS1 ASXL3 ATP1A4 ATP6V0D2 AURKB AWAT2 AZU1 B3GNT7 BANK1 BARHL1 BATF BCAT1 BDKRB1 BDKRB2 BEST3 BEST4 BGN BIRC5 BLM BMAL2 BMP2 BMP5 BPIFB2 BUB1 C10orf120 C1QL4 C1QTNF12 C1QTNF2 C1QTNF8 C1R C1S C20orf203 C3orf52 C6orf141 C6orf15 C7orf57 CA12 CA2 CA3 CA9 CACNA1B CACNG2 CACNG5 CALB1 CAPG CASZ1 CATSPER1 CATSPERZ CAVIN1 CAVIN3 CBLN1 CBLN3 CBLN4 CBR1 CCDC154 CCDC178 CCDC8 CCKAR CCL18 CCL5 CCL7 CCN4 CCNB1 CCNB2 CCR2 CCR4 CCR7 CD2 CD244 CD248 CD28 CD300E CD38 CD3D CD3E CD3G CD40LG CD48 CD5 CD52 CD70 CD79B CD8A CD8B CD96 CDC20 CDC45 CDC6 CDCA2 CDH20 CDH7 CDHR5 CDK1 CDKN2B CDKN3 CELA2A CELA2B CENPA CENPK CENPU CEP55 CERKL CFAP107 CFAP144 CFAP161 CFAP45 CFAP77 CFI CFTR CHI3L1 CHI3L2 CHIA CHIT1 CHL1 CHRDL2 CHRM3 CHRNA1 CHRNA6 CHRNA9 CHRNB4 CHST4 CHST9 CIBAR2 CIMAP1D CIMIP2C CIMIP5 CKAP2L CLDN10 CLEC12A CLEC4F CLEC5A CLEC9A CLIC1 CLSPN CMKLR2 CMYA5 CNGA3 CNKSR1 CNMD CNTN1 CNTN3 COL15A1 COL1A1 COL1A2 COL28A1 COL3A1 COL4A1 COL4A2 COL5A1 COL5A2 COL6A2 COL6A3 COL7A1 COL8A1 CORO6 COXFA4L3 CPA4 CPNE4 CPNE8 CR1 CREB3L1 CRIP3 CRTAM CRYGD CSDC2 CSMD3 CST6 CST7 CSTA CTHRC1 CTNNA3 CXCL10 CXCL11 CXCL14 CXCL9 CXCR3 CXCR6 CYB5R2 CYP21A2 CYP27C1 CYP2A6 CYP2A7 CYP2B6 CYP2D7 CYP2E1 CYP3A43 CYP4B1 CYP4F12 DAAM2 DAPL1 DBNDD1 DCAF12L2 DCLK3 DCSTAMP DCT DDIT4L DEFB119 DEFB124 DEPDC1 DES DGKK DHH DISP3 DKK1 DLGAP5 DLL1 DLL3 DLX1 DLX2 DMBX1 DMRT3 DMRTA2 DNAH11 DPEP1 DPP10 DPP4 DPPA4 DPYD DRC1 DRC11L DSCAML1 DSG2 DTL DUOX2 DUSP4 DUSP5 DUSP6 DUSP9 DYNLT5 E2F7 E2F8 EBF2 ECSCR EDA2R EFEMP2 EGFL6 EID3 EIF3CL ELF5 ELFN2 EMILIN2 EMP3 EN1 EOMES EPCIP ERFL ESCO2 ESM1 ESX1 ETNPPL ETV4 ETV5 ETV7 EVC EVC2 EXO1 EYA1 EYA4 F13A1 F2RL2 F3 F7 FABP5 FABP7 FAM110C FAM111B FAM133A FAM181A FAM20A FAS FASLG FBLN7 FBXO17 FBXO39 FBXW12 FCGBP FCGR2B FCGR2C FCN1 FERMT1 FGF17 FIMP1 FKBP9 FLNC FMOD FOXE1 FOXM1 FREM2 FREM3 FSTL5 FTCD FUT3 FUT9 FXYD2 FYB2 G0S2 G6PC2 GABRG1 GADD45G GALNT13 GALNT5 GALNT9 GALR1 GAP43 GAS2L3 GATA4 GATA5 GBP5 GBP6 GBX2 GDF10 GDF15 GDF7 GJB2 GLIS1 GLP1R GLRA3 GOLGA6L2 GOLGA8A GOLT1A GPAT3 GPNMB GPR141 GPR157 GPR174 GPR3 GPRC5A GPX3 GPX8 GRB14 GREB1L GREM1 GRHL3 GRIA4 GRID2 GRIK1 GSC2 GSX2 GZMA GZMB GZMH GZMK H1-7 H2BC9 H3C8 HAMP HCAR1 HCAR2 HDC HDHD3 HES2 HES5 HES7 HFM1 HGD HIF3A HJURP HLA-DPA1 HLA-DPB1 HLA-DQA1 HLA-DQA2 HLA-DQB1 HLA-DQB2 HLA-DRA HLA-DRB1 HMGA2 HMGCS2 HMX1 HOATZ HORMAD2 HOXA1 HOXA2 HOXA3 HOXA4 HOXA5 HOXA6 HOXA7 HOXB13 HOXB2 HOXB3 HOXB4 HOXB5 HOXB7 HOXB8 HOXB9 HOXC10 HOXC11 HOXC13 HOXC6 HOXC8 HOXC9 HOXD10 HOXD11 HOXD13 HP HPR HPSE2 HS3ST3A1 HS3ST3B1 HTR1A HTR2C HTRA3 IBSP ICOS ID4 IDO1 IGF2BP2 IGF2BP3 IGFALS IGFBP2 IGFBP4 IGFN1 IGLL5 IKZF3 IL13RA2 IL15 IL1RAP IL21R IL2RA IL2RB IL32 IL36B IL7R IL9 INSYN2B IRX1 IRX2 ISG20 ISL2 ITGA4 ITGB3 ITGBL1 ITK IVL IZUMO1 JCHAIN JHY JPH3 KCNB1 KCND2 KCNE4 KCNE5 KCNH8 KCNJ15 KCNN3 KCNS1 KDELR3 KHDC3L KHDRBS2 KIF20A KIF23 KIF4A KISS1R KLF15 KLHDC7A KLHDC8A KLHL31 KLRC2 KLRC3 KLRC4 KLRC4-KLRK1 KLRK1 KMO KRT18 KRT33A KRT7 KRT75 KRT80 KSR2 LBX1 LCK LCN9 LCNL1 LCTL LDLRAD2 LGALS1 LGALS3 LGR5 LHX1 LIF LIFR LILRA5 LMX1A LOX LOXL1 LOXL4 LRIT2 LRP1B LRRC10 LRRC15 LRRC2 LRRC61 LRRIQ1 LRRN4 LRRN4CL LRTM2 LRTM3 LSP1 LTF LUM LUZP2 LXN LY9 LYVE1 LYZ LZTS1 MAB21L1 MAB21L2 MAGEC3 MALL MAOB MAP1LC3C MAP3K7CL MARCO MARVELD3 MCEMP1 MCF2L2 MCHR1 MCTP2 MCUB MDGA2 MDK MEDAG MELK MEOX2 MEST MET METTL24 MFAP2 MGAT4C MGP MIPOL1 MIXL1 MKRN3 MKX MMP1 MMP11 MMP19 MMP9 MND1 MOCOS MOXD1 MPZL2 MRC1 MSTN MT1A MT1X MTARC2 MTHFD2 MUC12 MUC3A MXRA5 MYBL2 MYBPH MYH6 MYO1B MYOD1 MYOT MYOZ2 MYT1 MYZAP NAA11 NCAPG NCOR2 NDRG2 NDST4 NEIL3 NEK2 NEU4 NIBAN1 NKAIN3 NKAIN4 NKG7 NKX2-5 NMUR1 NMUR2 NNAT NNMT NOG NOX4 NPIPB6 NPNT NPY2R NR2E1 NRG1 NRG3 NRTN NT5DC3 NTN5 NTRK2 NXPH4 OCIAD2 ODAPH OLIG1 OLIG2 OPHN1 OR13A1 OR4K2 OR4N2 OR51E1 OR51E2 OSBPL10 OSBPL11 OTOS OTP OTX1 OVGP1 P2RY1 P2RY10 PABPC5 PAK5 PALM2AKAP2 PAMR1 PAX1 PAX3 PBK PCDH11X PCDH15 PCLAF PCOLCE PCOLCE2 PCSK1 PDE6A PDE6C PDK4 PDLIM1 PDLIM4 PDPN PDZK1IP1 PGA5 PHACTR3 PHLDA2 PI3 PIK3C2G PIMREG PINLYP PIRT PITX1 PITX2 PIWIL2 PKIB PLA2G2A PLA2G5 PLAT PLAU PLD5 PLEK2 PLEKHS1 PLIN1 PLK5 PLP2 PNPLA4 PODNL1 POLR2F PON1 POSTN POTEE POTEF POTEI POTEJ POU4F1 PPIC PPL PPP1R14C PPY PRAC2 PRAME PRF1 PRKG2 PRLHR PRND PRPS2 PRRX2 PRSS16 PRSS35 PRSS51 PRSS55 PTCH1 PTCHD4 PTF1A PTGER2 PTGES PTGIR PTK6 PTPN22 PTPRT PTTG1 PTX3 PYHIN1 QNG1 RAB34 RAB36 RAB42 RAMP3 RANBP17 RANBP3L RARRES1 RARRES2 RASL10A RASSF4 RBM24 RBP1 RBP3 RD3 RDH16 RDM1 REM1 REPS2 RETN RFPL4B RFX8 RGN RGS11 RGS22 RGS9 RHOD RIN1 RIPK4 RIT2 RLBP1 RMI2 RNF128 RNF183 RNF32 ROPN1L RPL39L RPRM RPS6KA6 RRM2 RTP5 RYR1 S100A4 S100A8 S100A9 SAA1 SAA2 SAA2-SAA4 SACK1G SAMD11 SCAND3 SCART1 SCG2 SCGN SCML4 SCN11A SCNN1B SCNN1G SCT SDC1 SEC31B SECTM1 SEL1L3 SELL SEMA3A SEMA3D SEMA3E SEMA3F SEPTIN14 SERPINA3 SERPINA5 SERPINB2 SERPINE1 SERPING1 SERPINH1 SERPINI2 SFRP2 SFRP4 SGCD SGCG SH2D2A SH2D4A SH3GL2 SHANK2 SHD SHISA7 SHISA9 SHOX2 SHROOM3 SIRPG SIT1 SKA1 SKA3 SKAP1 SLAMF1 SLAMF6 SLAMF7 SLC14A1 SLC15A2 SLC1A6 SLC22A31 SLC22A6 SLC25A21 SLC25A48 SLC28A3 SLC2A4 SLC43A3 SLC44A5 SLC47A1 SLC47A2 SLCO1A2 SLITRK1 SLN SMCP SMOC1 SMTNL1 SOCS1 SOCS3 SOD3 SOX3 SOX8 SP5 SP8 SPAG17 SPAG4 SPATA18 SPATA21 SPC24 SPHKAP SPINK8 SPOCD1 SPON1 SPON2 SPP1 SPRED3 SPRY1 SPRY4 SRMS SRPX2 SSTR1 SSTR5 ST8SIA5 STAB2 STAC STAC2 STC1 STEAP1 STEAP1B STEAP3 STOX1 STRA6 SVOPL SYCP2L SYNPO SYTL4 SYTL5 TAFA3 TAGLN2 TAS2R4 TBX5 TCEA3 TCF23 TDO2 TENT5B TERT TESPA1 TEX26 TFAP2B TFAP2E TFF3 TGFBI THBS1 TIMP1 TJP2 TK1 TM4SF1 TMEM100 TMEM158 TMEM171 TMEM213 TMEM236 TMEM26 TMEM61 TMEM71 TMPRSS3 TMT1B TNFAIP6 TNFRSF11B TNFRSF12A TNFSF14 TNFSF15 TNR TOM1L1 TOP2A TPBG TPPP3 TPX2 TRAT1 TRDN TREM1 TRH TRIM59 TRIP4 TRPC7 TRPM8 TSHR TSPAN2 TSPOAP1 TSTD1 TTC12 TTC39A TTK TUBA1C TWIST1 TXLNB TYMS UBASH3A UBE2C UBE2T UBXN10 ULBP2 ULBP3 UNC5CL USH1C USP43 VASN VAV3 VDR VEGFA VGF VGLL2 VIPR2 VSTM1 VSTM2B VWA1 VWDE WDR87 WDR97 WIPF3 WNK2 WNT10A WNT16 XCL1 XCL2 XKR8 ZBTB16 ZDHHC23 ZMAT1 ZNF385D ZNF488 ZNF560 ZNF683 ZNF804A ZNF860 ZSCAN1 ZSCAN10
Column: 12967_2022_3713_MOESM13_ESM.xlsx-TCGA_limma-id
Caption: < 0.05 and |log2(fold change)|> 1 (Additional file 12: Table S1 and Additional file **13**)  Additional file 13: Table S2. DEGs identified for m6A-related NAS model construction

Genes (1776): ABCA13 ABCA4 ABCB11 ABCB5 ABCC3 ABRACL ACAA2 ACAN ACE ACOT12 ACP3 ACP5 ACSS3 ACTA2 ACTG2 ACTN1 ACTR3C ADAM12 ADAM19 ADAM33 ADAMDEC1 ADAMTS1 ADAMTS14 ADAMTS16 ADAMTS18 ADAMTS2 ADAMTS20 ADAMTS3 ADAMTSL3 ADCYAP1 ADGB ADGRD2 ADGRE1 ADGRE2 ADGRE3 ADGRE5 ADGRG7 ADGRL2 ADH1C ADH4 ADM ADM2 ADORA1 ADRA1D ADTRP AEBP1 AEN AFAP1L1 AFP AGR3 AGTR1 AGXT AGXT2 AHNAK2 AHR AK7 AKAP14 ALDH1A3 ALDH3A1 ALOX5AP ALPK2 ALX1 ALX4 AMBP AMIGO2 ANG ANGPT1 ANGPT2 ANGPT4 ANGPTL7 ANHX ANKEF1 ANKK1 ANKRD34C ANKRD66 ANPEP ANXA1 ANXA2 ANXA8L1 AOX1 APCDD1L APELA APOA2 APOBEC3B APOBEC3C APOBEC3D APOBEC3F APOBEC3G APOBEC4 APOC3 APOL1 APOL4 AQP5 AQP9 ARAP3 AREG ARL14EPL ARL4C ARL9 ARSD ARSF ARSI ARSJ ARSL ARX ASB2 ASB5 ASF1B ASPN ASS1 ATG9B ATP12A ATP6V0A4 ATP6V0D2 AURKA AURKB AVIL AVPR1A AVPR1B AWAT2 AZU1 B3GNT7 BACE2 BANK1 BARX1 BARX2 BATF BCAT1 BCL2A1 BCL3 BDKRB1 BDKRB2 BEST4 BGN BHLHE23 BIRC3 BIRC5 BLM BMAL2 BMP5 BNC1 BPIFB2 BPIFB4 BST2 BUB1 BUB1B C10orf120 C10orf67 C11orf86 C11orf97 C14orf180 C1QTNF1 C1QTNF2 C1R C1RL C1S C1orf87 C2 C20orf203 C2CD4A C3orf52 C3orf80 C4BPA C5orf46 C6 C6orf118 C6orf141 C6orf15 C7 C7orf57 CA12 CA2 CA3 CA6 CA9 CACNG5 CALB1 CALCA CALCB CALHM6 CALML3 CALML5 CALU CAMP CAPG CAPN6 CAPSL CARD16 CARTPT CASP14 CASP4 CATIP CATSPER1 CATSPERB CAV2 CAVIN1 CAVIN3 CBLN3 CBLN4 CBR1 CCDC178 CCDC182 CCDC190 CCDC194 CCDC3 CCDC33 CCDC60 CCDC8 CCIN CCKAR CCL11 CCL13 CCL18 CCL20 CCL23 CCL26 CCL28 CCL5 CCL7 CCN4 CCNA1 CCNB1 CCNB2 CCNO CCR2 CCR4 CCR5 CCR7 CD101 CD151 CD163 CD164L2 CD177 CD1A CD1B CD1C CD1E CD2 CD200R1 CD244 CD247 CD248 CD274 CD28 CD300E CD300LF CD36 CD3D CD3E CD3G CD40LG CD48 CD5 CD52 CD58 CD6 CD70 CD74 CD79B CD80 CD8A CD8B CD93 CD96 CDC20 CDC20B CDC25C CDC42EP5 CDC45 CDC6 CDCA2 CDCA7L CDCA8 CDCP1 CDH19 CDH4 CDHR4 CDK4 CDKN3 CDX2 CEACAM1 CEACAM16 CEACAM3 CEACAM5 CEACAM7 CELA1 CELA2A CENPA CENPK CENPU CENPV CEP55 CER1 CERKL CES1 CETP CFAP100 CFAP107 CFAP141 CFAP144 CFAP161 CFAP299 CFAP45 CFAP57 CFAP61 CFAP73 CFAP77 CFAP90 CFAP92 CFAP95 CFAP97D1 CFD CFH CFHR1 CFHR5 CFI CGA CGB7 CHAD CHAF1B CHCHD2 CHI3L1 CHI3L2 CHL1 CHODL CHRDL2 CHRM3 CHRNA1 CHRNA6 CHRNA9 CHRNB4 CHST4 CHST6 CHST8 CHST9 CIBAR2 CIITA CIMIP2C CIMIP5 CISH CITED1 CKAP2L CKS1B CKS2 CLCA2 CLCF1 CLCNKB CLDN1 CLDN10 CLDN23 CLEC10A CLEC12A CLEC17A CLEC18B CLEC18C CLEC2B CLEC4M CLEC5A CLIC1 CLIC6 CLMP CLRN1 CLSPN CLUL1 CMKLR2 CMYA5 CNGA3 CNKSR1 CNMD CNN1 CNPY1 CNR1 CNTN3 CNTNAP3B COCH COL10A1 COL12A1 COL13A1 COL14A1 COL15A1 COL19A1 COL1A1 COL1A2 COL24A1 COL28A1 COL2A1 COL3A1 COL4A1 COL4A2 COL5A1 COL5A2 COL6A2 COL6A3 COL6A5 COL8A1 COL9A3 COLEC11 COLEC12 COMP CORO2A COX7A1 COXFA4L2 COXFA4L3 CP CPA1 CPA3 CPA4 CPNE4 CPNE8 CPQ CPVL CPXM2 CR1 CRABP1 CRABP2 CREB3L1 CRP CRTAM CRYBA2 CRYBG1 CRYGD CSAG1 CSAG3 CSF3 CSN1S1 CSRP3 CST6 CST7 CSTA CTHRC1 CTLA4 CTSC CTSK CTSW CWH43 CXCL10 CXCL11 CXCL13 CXCL14 CXCL6 CXCL8 CXCL9 CXCR3 CXCR6 CYB5R2 CYGB CYP11A1 CYP19A1 CYP1B1 CYP24A1 CYP26A1 CYP27B1 CYP2A7 CYP3A43 CYP4F12 CYTL1 DAW1 DBNDD1 DCLK3 DCN DCSTAMP DDIAS DDIT4L DEFB119 DEFB124 DENND2D DEPDC1 DEPDC1B DES DHH DIRAS3 DKK1 DKK2 DLGAP5 DLK1 DLX3 DMBX1 DMRT1 DMRT3 DMRTA2 DNAAF6 DNAH11 DNAH3 DNAH8 DNAH9 DNAI3 DNAJC22 DNAJC5B DOK2 DOK7 DPEP1 DPP4 DPPA4 DPT DPYD DRAXIN DRC1 DRD3 DSG2 DTL DUOX2 DUOXA2 DUSP4 DUSP5 DUSP6 DYDC2 DYNLT3 DYNLT4 DYNLT5 DYRK3 E2F7 E2F8 EBF2 ECRG4 ECSCR EDA2R EDARADD EDN2 EFEMP2 EFHC2 EFNB2 EGFL6 EGFLAM EID3 EIF3CL ELF5 ELOVL2 EMILIN1 EMILIN2 EMP3 EN1 ENO4 ENPEP ENTHD1 EOMES EPCIP EPHA8 EPYC ERCC6L EREG ERFL ERICH3 ERP27 ESCO2 ESM1 ESPN ESPNL ESX1 ETV3L ETV4 ETV5 ETV7 EVA1B EVA1C EVC EVC2 EXO1 EXOC3L4 EYA4 F12 F13A1 F13B F2RL2 F3 FABP5 FABP7 FAM110C FAM111B FAM114A1 FAM156B FAM162B FAM180B FAM20A FAM20C FAM216B FAM3D FAM50B FAM78B FAM81B FAM9A FAS FASLG FATE1 FBLIM1 FBLN1 FBLN5 FBLN7 FBP1 FBP2 FBXO17 FBXO39 FCAMR FCGBP FCGR2A FCGR2B FCGR2C FCGR3A FCGR3B FCN1 FCN3 FCRL5 FEV FGF10 FGF17 FGF19 FGF3 FGF5 FGFBP2 FGG FHAD1 FHIP1A FHL2 FKBP1C FKBP9 FLNC FMO1 FMOD FN1 FNDC1 FNDC11 FNDC7 FOLR1 FOSL1 FOXA2 FOXB1 FOXD2 FOXI3 FOXJ1 FOXL1 FOXM1 FOXS1 FPR2 FPR3 FREM2 FRRS1 FRZB FST FSTL1 FSTL5 FUT3 FXYD2 FZD6 G0S2 GABRA6 GABRR1 GADL1 GAL GALNT12 GALNT3 GALNT5 GALR1 GAP43 GAPT GAS2L3 GATA3 GATA4 GATA6 GBA3 GBP1 GBP5 GBP6 GC GCGR GCK GCNT1 GCSAML GDF10 GDF15 GDF3 GDF5 GDF7 GFRA3 GGN GINS2 GJB2 GKN1 GLI1 GLRA2 GMNC GNAT1 GNGT1 GOLGA6L2 GOLT1A GPA33 GPAT3 GPC3 GPNMB GPR139 GPR141 GPR15 GPR157 GPR171 GPR174 GPR18 GPR3 GPR39 GPR50 GPR55 GPR65 GPR84 GPRC5A GPX3 GPX8 GRB14 GRB7 GREB1L GREM1 GREP1 GRIK1 GRP GSC2 GSDMA GSTA1 GSX1 GSX2 GTSE1 GTSF1 GUCA1A GUCA1C GUCA2A GUCY2C GZMA GZMB GZMH GZMK H1-3 H1-4 H1-5 H2AC12 H2AC13 H2AC14 H2AC16 H2AC17 H2AC4 H2BC11 H2BC12 H2BC17 H2BC4 H2BC9 H3C10 H3C11 H3C12 H3C14 H3C7 H3C8 H4C1 H4C11 H4C14 H4C2 H4C3 H4C4 H4C8 HABP2 HAMP HAND2 HBE1 HCAR1 HCAR2 HCAR3 HCN4 HCRT HDC HDHD3 HES2 HFE HFM1 HGD HGF HIF3A HJURP HK3 HLA-B HLA-DMB HLA-DOA HLA-DPA1 HLA-DPB1 HLA-DQA1 HLA-DQA2 HLA-DQB1 HLA-DQB2 HLA-DRA HLA-DRB1 HLA-DRB5 HMGA2 HMMR HMOX1 HMX2 HMX3 HNF4A HOATZ HOPX HORMAD2 HOXA1 HOXA10 HOXA2 HOXA3 HOXA4 HOXA5 HOXA6 HOXA7 HOXA9 HOXB13 HOXB2 HOXB3 HOXB4 HOXB5 HOXB6 HOXB7 HOXB8 HOXB9 HOXC10 HOXC11 HOXC12 HOXC13 HOXC5 HOXC6 HOXC8 HOXC9 HOXD10 HOXD11 HOXD13 HP HPD HPSE2 HRH1 HS3ST3A1 HS3ST3B1 HS3ST6 HSD11B1 HSH2D HSPB7 HSPG2 HTR2C HTR3B HTRA3 HTRA4 IBSP ICAM1 ICOS IDO1 IFI30 IFITM3 IGF2 IGF2BP1 IGF2BP2 IGF2BP3 IGFALS IGFBP2 IGFBP3 IGFBP4 IGFBP7 IGFN1 IGLL5 IKBIP IKZF3 IL10 IL11 IL13RA2 IL15 IL1R2 IL1RAP IL1RN IL20RA IL21R IL22RA1 IL24 IL26 IL2RA IL2RB IL2RG IL31RA IL32 IL36B IL36RN IL4I1 IL5RA IL6 IL7 IL7R IL9 INSYN2A IRS4 IRX4 IRX5 ISG20 ISL1 ISL2 ISLR ITGA3 ITGA4 ITGA5 ITGAD ITGB3 ITGBL1 ITIH1 ITIH6 ITK ITLN1 ITLN2 ITPRID1 ITPRIPL1 IVL IZUMO1 JAK3 JCHAIN JHY KCNE3 KCNE4 KCNE5 KCNF1 KCNJ13 KCNJ15 KCNK15 KCNK5 KCNN4 KCNS1 KCTD14 KDELR3 KERA KHDC3L KIAA0040 KIAA2012 KIF18A KIF20A KIF23 KIF26B KIF4A KISS1 KISS1R KL KLF14 KLF17 KLHDC7A KLHDC7B KLHDC8A KLHL14 KLHL29 KLHL4 KLK11 KLK2 KLK3 KLRC4 KLRC4-KLRK1 KLRK1 KMO KNCN KNG1 KRT13 KRT14 KRT15 KRT18 KRT23 KRT32 KRT33A KRT4 KRT6A KRT6B KRT6C KRT75 KRT79 KRT8 KRT80 KRT84 KYNU L1TD1 LAIR2 LAMB1 LAMC1 LAMC3 LAMP3 LBH LBX1 LCK LCN1 LCNL1 LCTL LDAF1 LDHA LDLRAD2 LEP LGALS1 LGALS12 LGALS3 LGALS4 LGALS9B LGALS9C LGI2 LHX1 LHX8 LIF LILRA5 LILRA6 LILRB3 LIN28B LIPF LMNTD2 LMO2 LOX LOXL1 LOXL2 LOXL4 LPAR3 LRATD1 LRRC15 LRRC18 LRRC2 LRRC32 LRRC36 LRRC61 LRRC75A LRRC8E LRRC9 LRRIQ1 LRRN4 LRRN4CL LRTM3 LSP1 LTF LUM LXN LY9 LY96 LYZ LZTS1 MAB21L1 MAB21L2 MACC1 MAFA MAGEA12 MAGEA6 MAGEC1 MAGEC2 MAGED4 MAGED4B MALL MALRD1 MAN1C1 MAOB MAP1LC3C MAP3K7CL MAPK15 MARCO MARVELD1 MAT1A MATN4 MCAM MCEMP1 MCHR1 MCIDAS MCOLN3 MCTP2 MCUB MDK MDM2 MEDAG MELK MEOX1 MEOX2 MEST MET METTL1 METTL24 MFAP2 MFAP4 MFAP5 MGARP MGP MIXL1 MLPH MMP1 MMP10 MMP11 MMP12 MMP13 MMP14 MMP19 MMP2 MMP25 MMP3 MMP7 MMP8 MMP9 MND1 MOCOS MORN3 MOXD1 MPZL2 MRAP2 MRC2 MRGPRE MS4A15 MS4A2 MS4A6A MS4A6E MSC MSN MSR1 MT1A MT1H MT1M MTARC2 MTNR1B MTTP MUC12 MUC2 MUC3A MUCL1 MUSK MX1 MX2 MXRA5 MYBL2 MYBPC2 MYBPH MYH1 MYL12A MYL4 MYL9 MYMX MYO1B MYO1G MYO3A MYO5B MYOC MYOZ2 MYOZ3 MYZAP MZB1 NAA11 NACA2 NAMPT NAT1 NCAPG NCAPH NCMAP NCOR2 NDST4 NEIL3 NEK2 NEUROD6 NFKBIZ NGB NGFR NHLH1 NIBAN1 NID2 NIPAL2 NKG7 NKX2-5 NKX3-2 NKX6-1 NLRP12 NME8 NMUR1 NNAT NNMT NODAL NOS1 NOS2 NOX4 NPBWR1 NPBWR2 NPIPA7 NPIPB6 NPNT NPPB NPPC NPR1 NPS NPSR1 NPTX2 NPY2R NPY5R NQO1 NR2E1 NRAP NRK NRN1 NRP1 NRTN NSUN7 NT5DC3 NTF3 NTF4 NTMT2 NTN5 NTNG1 NTRK1 NTS NTSR1 NUAK2 NUGGC NUP62CL NUPR2 NXPH4 OAF OAS1 OASL OBP2A OCA2 OCIAD2 ODAPH OGN OIP5 OLFML1 OLFML2A OLIG3 ONECUT3 OPN5 OR1N2 OR2I1 OR4A16 OR4K2 OR51E1 OR51E2 OR6T1 OR7C2 ORM1 OSBPL10 OSMR OSTN OTOR OTOS OTP OTX1 OTX2 OVGP1 P2RX2 P2RY1 P2RY10 P2RY2 P2RY6 P4HA2 P4HA3 PABPC4L PAEP PALM2AKAP2 PAMR1 PAPPA2 PARPBP PAX2 PAX3 PAX7 PBK PCDH15 PCDHB1 PCLAF PCOLCE PCOLCE2 PCP4 PCSK1 PDCD1LG2 PDE6A PDGFA PDGFD PDGFRL PDLIM1 PDLIM3 PDLIM4 PDPN PDX1 PDZK1IP1 PF4V1 PGC PHETA2 PHLDA2 PHOX2B PI3 PIMREG PINLYP PIPOX PITX1 PITX2 PIWIL2 PKIB PLA2G2A PLA2G2C PLA2G2D PLA2G3 PLA2G5 PLA2R1 PLAAT5 PLAT PLAU PLAUR PLBD1 PLD5 PLEK2 PLEKHN1 PLEKHS1 PLIN2 PLN PLP2 PLSCR1 PNLIPRP3 PNMA6E PNOC PNPLA4 POC1A PODNL1 POSTN POTEE POTEF POTEI POTEJ POU2F3 POU4F2 POU6F2 PPBP PPDPFL PPEF1 PPIC PPL PPP1R17 PPP1R1C PPP1R36 PPY PRAC1 PRAC2 PRAME PRDM13 PRF1 PRG4 PRICKLE3 PRL PRLHR PRLR PRND PROK2 PRPS2 PRR29 PRR35 PRRX2 PRSS16 PRSS55 PRSS56 PRTN3 PSMB9 PSORS1C1 PSRC1 PTCHD4 PTGER2 PTGER4 PTGES PTGFRN PTGIR PTPN22 PTPN3 PTPN7 PTTG1 PTX3 PXDNL PYGL PYHIN1 QNG1 QPCT RAB32 RAB34 RAB35 RAB36 RAB38 RAB42 RAB7B RAC2 RAD51 RAMP3 RARRES1 RARRES2 RASEF RASSF10 RASSF6 RASSF9 RBM24 RBM8A RBP1 RCAN1 RCAN3 RD3 RDH10 RDM1 REG1A REG1B RETN RFX8 RGN RGS14 RGS16 RGS22 RHBG RHOD RHOJ RHOXF1 RIN1 RINL RIPK4 RIPOR3 RIPPLY3 RIT2 RLBP1 RMI2 RNASE2 RNF128 RNF183 RNF212 ROPN1L ROR1 ROR2 ROS1 RPH3A RPL39L RPP25 RRM2 RSPO2 RTL3 RUBCNL RUNX1 RYR1 S100A10 S100A11 S100A12 S100A13 S100A4 S100A6 S100A8 S100A9 SAA1 SAA2 SAA2-SAA4 SAA4 SACK1D SACK1G SCAND3 SCARA5 SCART1 SCGB2A1 SCML4 SCN4A SCN9A SCNN1B SCNN1G SDC1 SEC14L4 SEC24D SEC61G SECTM1 SEL1L3 SEMA3A SEMA3F SEPTIN14 SERINC2 SERPINA1 SERPINA3 SERPINA5 SERPINB2 SERPINB3 SERPINB4 SERPINB5 SERPINE1 SERPINF1 SERPING1 SERPINH1 SERTM1 SERTM2 SETSIP SFRP4 SFRP5 SGCG SGO1 SH2D1A SH2D2A SH2D4A SH3RF2 SHC3 SHCBP1 SHOX2 SHROOM3 SIGLEC7 SIM1 SIRPG SIT1 SIX2 SIX3 SIX6 SKA1 SKA3 SKAP1 SKIDA1 SLAMF1 SLAMF6 SLAMF7 SLAMF8 SLAMF9 SLC10A6 SLC13A4 SLC13A5 SLC14A1 SLC15A1 SLC16A10 SLC16A11 SLC16A3 SLC17A1 SLC17A8 SLC18A3 SLC24A5 SLC25A24 SLC27A3 SLC29A1 SLC2A10 SLC2A14 SLC2A3 SLC34A2 SLC35F4 SLC38A4 SLC43A3 SLC47A1 SLC47A2 SLC52A1 SLC6A11 SLC6A18 SLC6A3 SLC7A10 SLC7A3 SLCO1B1 SLIT2 SLN SLPI SMAGP SMCO2 SMIM3 SMIM32 SMYD2 SNAI1 SNAI2 SNTN SNX10 SOCS1 SOCS2 SOCS3 SOD2 SOD3 SOST SP5 SP8 SP9 SPAG17 SPAG4 SPATA18 SPATA21 SPC24 SPHK1 SPIB SPINK1 SPINK8 SPMAP2L SPMIP6 SPOCD1 SPON2 SPP1 SPRED3 SPRR1A SPRR2A SPRR2D SPRR2E SPRY1 SPRY4 SQOR SRPX2 SRY SSTR5 ST6GALNAC5 ST8SIA5 STAB2 STAC STAC2 STAP1 STAT4 STC1 STEAP1 STEAP1B STEAP3 STMND1 STOML3 STOX1 STPG1 STRA6 SULT1E1 SUSD2 SVOPL SYCP2L SYNPO SYTL4 SYTL5 TACC3 TAFA3 TAGLN2 TBC1D8B TBX1 TBX21 TBX5 TBXT TCAF2 TCEA3 TCF19 TCF23 TDO2 TEAD2 TEAD3 TECRL TEKT1 TENM3 TENT5B TERT TESPA1 TEX11 TEX26 TFAP2C TFAP2E TFF3 TFPI2 TFR2 TGFB2 TGFBI THBD THBS1 THBS4 TIFA TIMD4 TIMP1 TK1 TLR8 TLX2 TM4SF1 TMBIM1 TMEM100 TMEM114 TMEM132D TMEM154 TMEM158 TMEM171 TMEM176A TMEM176B TMEM190 TMEM200B TMEM212 TMEM213 TMEM221 TMEM26 TMEM270 TMEM37 TMEM61 TMEM71 TMEM72 TMPRSS15 TMPRSS2 TMPRSS3 TMPRSS7 TMPRSS9 TMSB10 TMSB4X TMT1B TNFAIP6 TNFAIP8 TNFRSF10C TNFRSF11B TNFRSF12A TNFRSF18 TNFRSF4 TNFRSF9 TNFSF10 TNFSF11 TNFSF14 TNFSF15 TNFSF18 TNMD TNNT3 TOM1L1 TP63 TPBG TPPP3 TPSAB1 TPSB2 TPSG1 TPX2 TRAT1 TREM1 TREML2 TRH TRIM48 TRIM6 TRIM61 TRIP13 TRIP4 TRPA1 TRPC7 TRPM1 TRPM8 TRPV4 TSHR TSPAN2 TSPAN31 TSTD1 TTC12 TTC39A TTK TTR TUBA1C TUBA4B TUBB6 TULP1 TULP2 TWIST1 TWIST2 TXK TXLNB TYMP TYMS TYRP1 UBASH3A UBD UBE2C UBE2T UBXN10 UCN2 UGT2B7 UGT3A2 ULBP1 ULBP2 ULBP3 UNCX UPP1 USP29 VASN VAV3 VAX1 VDR VEGFA VGF VGLL2 VIM VIPR2 VNN2 VSTM1 VWA1 VWA5B1 VWDE WDR38 WDR72 WDR87 WEE1 WFIKKN2 WIPF3 WNT10A WNT16 WNT2 WNT3A WNT4 WT1 XCL1 XCL2 XCR1 XG XKR8 XPNPEP2 ZAR1 ZBTB16 ZC3HAV1L ZDHHC23 ZMYND10 ZMYND12 ZNF385D ZNF541 ZNF648 ZNF679 ZNF683 ZNF716 ZNF860
Column: 12967_2022_3713_MOESM13_ESM.xlsx-TCGA_edgeR-id
Caption: < 0.05 and |log2(fold change)|> 1 (Additional file 12: Table S1 and Additional file **13**)  Additional file 13: Table S2. DEGs identified for m6A-related NAS model construction

Genes (468): ABCC3 ABRACL ACAP3 ACP5 ACTA2 ACTN1 ADAM12 ADAMTS1 ADAMTS14 ADAMTS4 ADCY2 ADCY8 ADCYAP1R1 ADGRB1 ADM AEBP1 AHCYL1 ALDOC ANGPT2 ANGPTL4 ANXA1 ANXA2 APLN ARHGAP36 ARHGEF10L ARL4C ARPP21 ARSD ARSF ASCL1 ASIC4 ASS1 ASXL3 ATOH8 ATP1A3 B3GAT2 BACE2 BCAN BCAT1 BEST3 BGN BMP2 C1QL1 C1QL4 C1QTNF1 C1orf54 C6orf141 CA12 CA2 CA9 CADM2 CALCRL CAPG CARD16 CAVIN1 CAVIN3 CBR1 CCL2 CD163 CD248 CD38 CD48 CD52 CD93 CDH20 CDHR1 CDKN1A CFAP90 CFH CFI CHI3L1 CHI3L2 CHST9 CLCF1 CLDN10 CLDN11 CLIC1 CNDP1 CNN1 CNTN1 CNTN3 COL18A1 COL1A1 COL1A2 COL20A1 COL28A1 COL3A1 COL4A1 COL4A2 COL5A1 COL5A2 COL6A2 COL6A3 COL8A1 COXFA4L2 CPQ CREB3L1 CSDC2 CSMD3 CSTA CTHRC1 CXCL10 CXCL14 CXCL8 CXXC4 CYB5R2 CYP27A1 CYP4F12 DAAM2 DBNDD1 DCN DES DISP3 DLGAP1 DLL1 DLL3 DPP10 DPYD DRG2 DSCAM DSCAML1 DUSP5 DUSP6 DYNLT3 ECSCR EDA2R EDNRB EFEMP2 ELFN2 EMILIN1 EMILIN2 EMP3 ENHO ENPP2 ENTREP1 EPHB1 ESM1 ETNPPL ETV4 ETV5 EYA1 F13A1 F3 FABP5 FABP7 FAHD2B FAM20A FAM20C FAS FBLN1 FBLN5 FBLN7 FBXO17 FCGR2B FCGR2C FERMT1 FGF17 FKBP9 FLNC FMOD FN1 FREM3 FSTL5 FXYD1 G0S2 GABBR2 GADD45G GALNT13 GBX2 GDF10 GDF15 GLCCI1 GLUD1 GPNMB GPR17 GPR3 GPX8 GRHL3 GRIA2 GRIA4 GRID2 HAMP HDHD3 HES5 HES6 HIF3A HLA-DPB1 HMOX1 HP HPSE2 HS3ST3B1 HSPA6 HSPB1 HSPG2 HTRA3 IBSP ICAM1 ID3 ID4 IFI30 IFITM3 IGFBP2 IGFBP3 IGFBP4 IGFBP6 IGFN1 IL13RA2 IL32 IRX1 IRX2 ISG20 ISLR ITGA3 ITGA5 JCHAIN JPH3 JPH4 KCNB1 KCND2 KCNE4 KCNIP3 KCNN3 KDELR3 KHDRBS2 KLF15 KLRC2 KLRC3 KLRC4 KLRC4-KLRK1 LAMC1 LAMC3 LBH LGALS1 LGALS3 LIF LIFR LIX1 LMO2 LOX LOXL1 LRATD2 LRP1B LRRC32 LTF LUM LUZP2 LXN LY96 LYZ LZTS1 MAOB MAP1LC3A MAP3K20 MAP3K7CL MAPT MASP1 MCAM MCUB MDFI MDK METRNL MGAT4C MGP MKRN3 MMP11 MMP19 MMP9 MOXD1 MSR1 MSTN MTHFD2 MYCL MYL12A MYL9 MYO1B MYT1 NAMPT NCOR2 NDRG2 NEGR1 NETO1 NEU4 NGFR NIBAN1 NKAIN4 NMB NNMT NPNT NPPA NPTX2 NQO1 NR2E1 NRN1 NRXN1 NT5DC3 NTRK2 NUDT11 NXPH1 OAF OCIAD2 OLFML2A OLIG1 OLIG2 OPHN1 OR4N2 P2RY1 P2RY12 PAMR1 PCDH11X PCDH15 PCSK1 PDE1C PDGFA PDGFRA PDK4 PDLIM1 PDLIM4 PDPN PHACTR3 PHLDA2 PHLDA3 PHYHIPL PI16 PI3 PINLYP PKIB PLA2G2A PLA2G5 PLAT PLAU PLAUR PLP2 PLPPR1 PNPLA4 PODN PODNL1 POSTN PPIC PPP1R14A PPP1R14C PRLHR PRSS35 PTCH1 PTPRT PTX3 RAB34 RAB36 RARRES1 RARRES2 RASL10A RBP1 RCAN1 REM1 RFTN2 RGS16 RGS9 RIIAD1 RIN1 RPE65 RPL39L RPRM RTN1 RYR1 S100A11 S100A13 S100A4 S100A8 S100A9 SAA1 SAA2 SALL3 SAMD11 SCG2 SCG3 SCG5 SDC1 SDS SEC61G SEL1L3 SELENOM SEMA3D SEMA5B SERINC5 SERPINA3 SERPINA5 SERPINE1 SERPING1 SERPINH1 SFRP2 SH3GL2 SHD SHISA7 SLC14A1 SLC15A2 SLC25A20 SLC25A48 SLC39A8 SLC43A3 SLC44A5 SLIT1 SMOC1 SNAP91 SNX10 SNX31 SOCS3 SOD2 SOD3 SOX3 SOX4 SOX6 SOX8 SPHKAP SPOCD1 SPON1 SPON2 SPP1 SPRY4 SRPX2 SSTR1 SSTR2 STC1 STEAP3 STOX1 STRA6 SYNJ2 SYNJ2BP-COX16 SYT6 SYTL4 TAGLN TAGLN2 TGFBI THBD THBS1 THRA TIMP1 TM4SF1 TMEM100 TMEM158 TMT1B TNFAIP6 TNFRSF12A TNR TOX3 TPPP3 TREM1 TRIP4 TSHR TSTD1 TTYH1 TUBA1C TWIST1 TYMP TYMS USH1C VASN VAV3 VCAN VEGFA VEPH1 VGF VIPR2 VPS13D VWA1 WNK2 ZBTB16 ZDHHC22 ZNF560 ZNF804A
Column: 12967_2022_3713_MOESM13_ESM.xlsx-CGGA325_limma-id
Caption: < 0.05 and |log2(fold change)|> 1 (Additional file 12: Table S1 and Additional file **13**)  Additional file 13: Table S2. DEGs identified for m6A-related NAS model construction

Genes (933): A4GALT ABCC3 ABRACL ACAN ACP5 ACSM5 ACSS3 ACTA2 ACTG2 ACTN1 ACY3 ADAM12 ADAM19 ADAMDEC1 ADAMTS1 ADAMTS14 ADAMTS2 ADAMTS4 ADCY8 ADGRA2 ADGRE1 ADGRE2 ADGRL2 ADORA1 AEBP1 AEN AFAP1L1 AGAP2 AHCYL1 AKAP14 ALDH1A3 ALK ALOX5AP ANGPT1 ANGPT2 ANGPTL4 ANPEP ANXA1 ANXA2 APLN APOBEC3C APOBEC3G APOC2 APOL1 AQP9 ARAP3 AREG ARHGAP36 ARHGEF10L ARL4C ARSD ARSF ARSJ ARX ASPN ASS1 ASXL3 ATP13A5 B3GAT2 B3GNT7 BACE2 BATF BCAN BCAT1 BCL2A1 BCL3 BDKRB2 BGN BHLHE40 BHMT2 BIRC3 C16orf89 C1QL4 C1QTNF1 C1R C1RL C1S C1orf54 C2 C3 C3orf80 C5AR1 C6orf141 C7 C7orf57 CA12 CA2 CA3 CABP4 CALU CAPG CAPN3 CAPS CAPSL CARD16 CARNS1 CARTPT CASP4 CASP9 CATSPERZ CAVIN1 CAVIN3 CBR1 CCDC8 CCL18 CCL2 CCL20 CCL5 CCL8 CCNA1 CCNB1 CD109 CD14 CD151 CD163 CD248 CD34 CD3D CD40 CD44 CD48 CD52 CD63 CD70 CD74 CD93 CDC42EP5 CDCA7L CDH19 CDH20 CDH5 CDK18 CDKN1A CEMIP2 CES1 CETP CFAP100 CFAP107 CFAP144 CFAP157 CFAP73 CFAP77 CFAP90 CFD CFH CFI CGNL1 CHAF1B CHGA CHI3L1 CHI3L2 CHIT1 CHL1 CHODL CHRDL2 CHRNA1 CHRNA9 CHST6 CHST9 CISH CLCF1 CLDN10 CLDN11 CLEC12A CLEC2B CLEC5A CLIC1 CLMP CMYA5 CNDP1 CNN1 CNPY1 CNTN2 CNTN3 COL12A1 COL13A1 COL14A1 COL15A1 COL18A1 COL1A1 COL1A2 COL23A1 COL28A1 COL2A1 COL3A1 COL4A1 COL4A2 COL5A1 COL5A2 COL5A3 COL6A1 COL6A2 COL6A3 COL8A1 COL9A3 COLEC11 COLEC12 COPZ2 COX7A1 COXFA4L2 COXFA4L3 CP CPAMD8 CPPED1 CPQ CPVL CPXM2 CPZ CRABP1 CREB3L1 CSF3 CSMD1 CSRP1 CST7 CSTA CTSB CTSC CTSD CTSK CTSL CTSZ CXCL1 CXCL13 CXCL14 CXCL3 CXCL5 CXCL6 CXCL8 CYB5R2 CYGB CYP1B1 CYP27A1 CYP4F12 DAO DBNDD1 DBX2 DCBLD2 DCN DDIT4L DEFA1 DENND2D DES DIRAS3 DISP3 DKK1 DLC1 DLK1 DLL1 DLL3 DLX1 DLX2 DNAH11 DNAH9 DPEP1 DPP10 DPP4 DPT DPYD DRC1 DRC12 DSCAM DUSP2 DUSP4 DUSP5 DUSP6 DYDC2 DYNLT3 DYNLT5 DYSF ECM1 ECSCR EDA2R EFEMP2 EFNB2 EGFR ELFN2 EMILIN1 EMILIN2 EMP3 EN1 ENG ENPEP ENPP2 EPCIP EPHA2 EPHA3 ERMN ESM1 ETNPPL ETV4 ETV5 EVA1B EVA1C EVC EYA4 F13A1 F2RL2 F3 FABP3 FABP5 FABP6 FABP7 FAHD2B FAM110C FAM114A1 FAM162B FAM178B FAM181A FAM20A FAM20C FAM43A FAM78B FAM81B FAS FBLIM1 FBLN1 FBLN5 FBLN7 FBP1 FBXO17 FCER1G FCGBP FCGR2A FCGR2B FCGR2C FCGR3A FCGR3B FCN1 FERMT1 FEZF1 FGF17 FHL2 FKBP9 FLNC FMOD FN1 FOLH1 FOSL1 FOXJ1 FOXP2 FOXS1 FPR1 FPR2 FPR3 FREM3 FRZB FSTL1 FSTL5 FTL FXYD1 G0S2 GAL GALNT6 GAP43 GBX2 GCNT1 GDF10 GDF15 GJB1 GJB2 GNG11 GNLY GPD1 GPNMB GPR3 GPR62 GPR65 GPR84 GPX8 GRB10 GREM1 GRHL3 GSDMD GZMA GZMH H1-2 H2AC6 H2AJ H4C8 HAMP HAPLN4 HBA1 HBA2 HBEGF HDHD3 HEXB HEYL HFE HFM1 HHIP HIC1 HIF3A HK3 HLA-B HLA-DPA1 HLA-DPB1 HLA-DQA1 HLA-DQA2 HLA-DQB1 HLA-DRA HMOX1 HMSD HOATZ HOXB2 HOXB3 HOXD10 HOXD11 HOXD13 HP HPSE2 HS3ST3A1 HS3ST3B1 HSD11B1 HSPA6 HSPB1 HSPB7 HSPG2 HTATIP2 HTRA3 IBSP ICAM1 ID4 IER5L IFI30 IFITM2 IFITM3 IGF2BP3 IGFBP2 IGFBP3 IGFBP4 IGFBP6 IGFN1 IGLL5 IGSF1 IL10 IL11 IL13RA2 IL1B IL1R1 IL1R2 IL1RAP IL1RN IL21R IL2RA IL2RG IL32 IL4I1 IL6 IRX2 ISG20 ISLR ITGA1 ITGA3 ITGA4 ITGA5 ITGA8 ITGBL1 ITPR3 JAML JCHAIN JHY JUNB KCND2 KCNE4 KCNE5 KCNF1 KCNN3 KCNN4 KCNS1 KDELR3 KHDRBS2 KLHL29 KLK6 KLRC2 KLRC3 KLRC4 KLRC4-KLRK1 KRT7 KRT8 LACC1 LAMA2 LAMB1 LAMB3 LAMC1 LAMC3 LAYN LBH LCTL LDHA LDLRAD2 LGALS1 LGALS3 LGI1 LGR6 LIF LILRA6 LILRB3 LIX1 LMO2 LOX LOXL1 LOXL2 LPIN3 LRP2 LRRC2 LRRC32 LRRC43 LTBP2 LTF LUM LUZP2 LXN LY96 LYZ LZTS1 MAB21L1 MAG MAL MALL MAN1C1 MAOB MAP1LC3A MAP3K20 MAP3K7CL MAPK15 MARCO MARVELD3 MBOAT1 MBP MCAM MCHR1 MCUB MDK MEDAG MEOX2 METRNL METTL1 MFAP2 MFAP4 MGP MKX MLPH MMP1 MMP11 MMP13 MMP14 MMP19 MMP7 MMP9 MOG MOXD1 MPZ MPZL2 MRC2 MS4A6A MSMP MSN MSR1 MSTN MT1H MUC12 MVP MXRA5 MYADM MYBL2 MYBPH MYBPHL MYCL MYL12A MYL9 MYLK MYO1B MYO1D MYO1G MYO5B MYO7B MYOF MYRF MYZAP NAMPT NCOR2 NFKBIZ NGFR NIBAN1 NINJ2 NKAIN4 NKG7 NKX2-5 NKX6-1 NKX6-2 NNAT NNMT NOS2 NOX4 NPAS4 NPC2 NPIPB6 NPTX2 NQO1 NR2E1 NRIP2 NRP1 NT5DC3 NTRK2 NTS NUAK2 NUDT11 NXPH1 OAF OCIAD2 OGN OLFML1 OLFML2A OLIG2 OPALIN OPHN1 OR4N2 OSM OSMR OTOS OVGP1 P2RY1 P4HA2 PALM2AKAP2 PAMR1 PARVB PCDH11X PCDH15 PCDHGA1 PCDHGA11 PCLAF PCOLCE PCOLCE2 PCP4 PCSK1 PDE1C PDGFA PDGFRL PDLIM1 PDLIM4 PDPN PDZK1IP1 PENK PERP PGA3 PGA4 PHETA2 PHLDA2 PHLDA3 PI16 PI3 PIRT PITX1 PITX2 PKIB PLA2G2A PLA2G5 PLA2R1 PLAAT3 PLAT PLAU PLAUR PLBD1 PLEK2 PLEKHA4 PLEKHF1 PLIN2 PLP2 PLPP2 PLS3 PLVAP PLXND1 PMP22 PNOC PNPLA4 PODN PODNL1 POPDC3 POSTN PPBP PPIC PPP1R14A PPP1R14C PPP1R15A PPP1R17 PRF1 PRLHR PROCR PRPS2 PRR29 PRSS23 PRSS35 PTGES PTGS2 PTPN3 PTPRH PTX3 PVALB PYGM QNG1 RAB32 RAB34 RAB36 RAB42 RAC2 RARRES1 RARRES2 RBM24 RBP1 RBP7 RBPMS RCAN1 RCAN2 RDH10 REM1 RETN RGN RGS16 RGS3 RGS4 RHOD RHOJ RIIAD1 RIN1 RIPOR3 RIT2 RLBP1 RNASE1 RNASE2 RNF135 ROPN1L RPH3A RPL39L RPRM RRM2 RUBCNL RYR1 S100A11 S100A13 S100A4 S100A8 S100A9 S100B S1PR5 SAA1 SAA2 SAT1 SCG2 SCGN SDC1 SDS SEC14L5 SEC24D SEC61G SECTM1 SEL1L3 SELENOM SEMA3A SEMA3D SEMA3F SEMA5B SERPINA1 SERPINA3 SERPINA5 SERPINB1 SERPINE1 SERPINF1 SERPING1 SERPINH1 SFRP2 SFRP4 SGMS2 SH2D4A SHC1 SHH SHOX2 SHROOM3 SLAMF8 SLC14A1 SLC15A2 SLC16A10 SLC16A3 SLC22A3 SLC24A2 SLC25A20 SLC25A24 SLC27A3 SLC2A3 SLC31A2 SLC39A12 SLC39A4 SLC39A8 SLC43A3 SLC45A3 SLC47A2 SLC5A11 SLPI SMAGP SMOC1 SMYD2 SNAI1 SNAI2 SNX10 SNX31 SOCS1 SOCS3 SOD2 SOD3 SOX18 SOX3 SP9 SPAG4 SPEF1 SPHK1 SPINK8 SPMIP6 SPOCD1 SPON1 SPON2 SPP1 SPRED3 SPRY1 SPRY4 SRGN SRPX2 SSTR1 ST18 STAC STC1 STEAP1 STEAP1B STEAP3 STOX1 STRA6 SULT1A1 SUSD2 SWAP70 SYNC SYNJ2 SYNPO SYT6 SYTL4 TAC1 TAC3 TAGLN TAGLN2 TCEA3 TDO2 TEAD3 TEKT1 TENT5B TES TESPA1 TEX26 TFAP2E TFPI2 TGFB2 TGFBI TGFBR3L TGM2 THBD THBS1 THNSL2 TIMP1 TK1 TKTL1 TM4SF1 TMBIM1 TMEM100 TMEM125 TMEM144 TMEM151A TMEM158 TMEM176A TMEM176B TMEM221 TMEM235 TMEM278 TMSB10 TMT1B TNC TNFAIP2 TNFAIP6 TNFAIP8 TNFRSF10C TNFRSF10D TNFRSF11B TNFRSF12A TNFRSF1A TNFRSF6B TNFSF10 TNFSF14 TNNI2 TNNT2 TNNT3 TOM1L1 TPBG TPD52L1 TPPP3 TPSB2 TREM1 TRH TRIM59 TRIP4 TRPM8 TSHR TSTD1 TTC12 TUBA1C TUBB6 TWIST1 TXLNB TYMP TYMS UBXN10 ULBP2 UPP1 VASN VAV3 VEGFA VGF VIPR2 VNN2 VPS13D VWA1 WIF1 WIPF3 WWTR1 XKR8 ZBTB16 ZMYND10 ZNF595 ZNF804A
Column: 12967_2022_3713_MOESM13_ESM.xlsx-CGGA325_edgeR-id
Caption: < 0.05 and |log2(fold change)|> 1 (Additional file 12: Table S1 and Additional file **13**)  Additional file 13: Table S2. DEGs identified for m6A-related NAS model construction

Paper: PMC9617417 (part 3 of 4)
